Paper: PMC8049301
Gene lists read by software from the paper's tables and supplementary files (Rummagene). Names were converted to human gene symbols, whatever the organism studied; row order is not kept.

Column: pone.0249288.s007.xlsx-Supplementary_file_1-Unnamed_12
Caption: circRNAs were identified from the 12 cDNA libraries in Gushi chicken abdominal adipose tissue (**S1 File**)  Details of the circRNAs identified in this study.(XLSX)  Click here for additional data file
Genes (989): FOCAD, DNMT1, FOXP1, AHCYL2, LEMD3, PHLPP1, PIK3CB, DNAJB6, SLC12A4, ARHGAP5, HSF1, ZRANB1, APBB2, TCF12, ATP10D, OIT3, GLS, TRPC1, HSD17B12, FARS2, SNX24, OXR1, TTC7A, ABHD12, EVI5, CYP39A1, MGA, PAPOLA, POGLUT3, DCAF5, TTC7B, NUP98, YTHDC1, DOCK7, MLLT10, REV3L, PLEKHG4, BEND7, OLA1, ATP6V1C1, PDE7B, RUNX1, GRIP2, IBTK, RBM33, FMNL2, ARAP2, LITAF, NCKIPSD, SHPRH, RASA3, NARS2, ARHGAP26, KITLG, REXO1, DLGAP4, MKNK2, ATAD2B, FGGY, TIA1, CTBP1, COP1, BCAS3, EXOC6, SLC12A7, N4BP2, PPP6R2, LRP5, AP3B1, ZNF451, AFF2, WASHC3, INPP5A, MNAT1, IL15, IDE, TMX4, RELCH, EXOSC3, GBE1, FILIP1, ZNF423, GALNT1, MAST2, SUCO, ALDH18A1, RFC1, UCHL3, SRGAP1, WDFY3, TENM3, PXDC1, MTMR9, SNX9, KDM4B, RABGAP1L, TTC39C, SLC16A10, ARID4B, PHF3, PPME1, SPPL3, MGMT, INPP4A, R3HDM4, MRPL3, THOC1, POGLUT2, CFTR, SNX25, RIC1, MALT1, CCDC102B, UBE3D, LRBA, ENPP1, GPATCH1, TPD52, VEGFC, ARID1A, FOXN3, CDKAL1, ME3, MAP2K4, LATS2, ZFYVE28, CCDC12, SCAPER, NEK6, TNRC6C, SLC10A7, CNST, DISC1, REL, RBM6, PTP4A2, KIAA1217, AFG1L, USP7, POLDIP3, KRR1, SLC49A4, KIF21A, HOOK3, SMAP1, RAB31, PEX14, PSPC1, EMC2, RUNX1T1, ADGRF5, FTH1, PIEZO2, SUPT20H, DENND4C, JPT1, ELMO1, TNRC6A, BACE2, NCKAP1, LRP6, FEZ1, TAP1, CDK13, MAFG, SUPT3H, FBXO45, RALB, IFT38, COBLL1, PCCA, MED12L, DENND5A, PLCB4, CTNND1, PPHLN1, ANKRD11, COPG2, GHR, MXRA7, PPP1CB, ZZZ3, MAPRE1, USP45, CPEB3, NAA16, TET1, UBP1, RPS6KA5, ITGA9, TACC1, TRRAP, UBE3A, EML1, PLOD2, STARD9, MED13L, GDPD5, YBX3, PLA2G4A, NAV2, MEF2A, CCSER2, NISCH, ADAM10, MOB2, RERE, FBH1, TMEM245, LBR, SLK, GULP1, PPM1A, CARD19, CCDC82, AEBP2, SLC9A6, EHBP1, WWC3, KDM1B, ADAMTS9, VPS13D, ANTXR1, GAS2, DYNC2H1, RAI14, COG4, CD36, TJP1, SENP5, IGF1, ENTREP2, PTPRE, JADE1, EPB41L4A, TUBGCP2, AGFG1, LRCH2, CARF, PTGFRN, ABI3BP, AFF4, DHRS13, SVIL, DAD1, RSBN1L, TM9SF3, DCUN1D4, GLCCI1, LRRCC1, GEN1, UTRN, ZEB2, TMEM266, CADPS2, CTDSPL, STK3, KCNQ5, ST3GAL1, RFTN1, IMPACT, SDCCAG8, CAP2, HDAC4, MBNL1, YWHAE, ROCK2, TAX1BP1, PM20D2, FAR2, ERC1, PLCL1, EML6, STK39, RMDN2, RNF121, GNA12, STRN3, PDE8A, N4BP2L2, ARID1B, SLC4A3, NFXL1, PXN, EIF4E, COG6, ST3GAL3, IMPA2, VRK3, TLK1, NDFIP2, ZCCHC2, AKT3, DHX15, WBP4, BRD2, SPRY1, HADHB, ABCA3, PLXNA1, CEP170B, GATAD2A, EBF1, LRIG3, CACNA1C, RRAS2, RRN3, SESTD1, CCNY, SLC4A11, GSAP, LPL, ZBTB46, ADAM17, SHQ1, SMARCC1, PRKCD, HLCS, FANCC, CASP6, PHLDB1, ARHGAP21, SUCLG2, MTFR1, AHCTF1, VPS35L, PTEN, PGM5, TPCN1, NAPRT, CABIN1, NHLRC3, MAOA, ATM, MTMR1, ADISSP, MAPK14, MAPKAP1, RABGAP1, QKI, TXNDC9, GPD2, SCMH1, NEGR1, WRNIP1, PPP4R3A, MINDY4, COBL, CTDSPL2, CASK, PHF20, ADCY5, SCAF11, MYEF2, CSNK1G2, CSRP1, CDC14A, UBR5, IQSEC1, NOS3, CBFB, NR2C1, CDK17, ROPN1L, CFAP418, TPST1, SIL1, CHN2, ZFAND6, AMMECR1, HMBOX1, TMTC1, RYK, AP1M1, GLYR1, NAF1, MON2, MAP4K5, UBAC2, CTNNBL1, EEPD1, SLC22A23, SSBP2, TRAK2, ZNF512, SLC16A9, TOP1MT, NEK7, COQ6, IL1R1, GPALPP1, TOLLIP, PPP3CB, KMT2C, LRRC28, ABLIM1, NRBP1, WWP2, MCC, PPM1D, CTNNBIP1, BMPR2, PIAS1, TBC1D5, RAB22A, ZFAT, TTC17, PLPP1, SYNE1, MAP4K4, CSNK1G1, PCDHA11, FLVCR2, NUP85, DNAJC3, DOT1L, RAPGEF3, HOMER1, SGCE, UBE2D1, DGKH, ERMP1, BTBD3, ACSS3, SNX12, ITSN1, MMAA, CWC15, MMUT, MTMR8, ITSN2, GSK3B, GPHN, PDZD2, CEP128, SLC36A4, SETD2, CRIM1, ADK, CEP76, CDC73, RAB6A, MPP7, VPS8, PRR5L, PTK2, ACACA, MICU3, RANBP3L, PRKAR1B, ENG, LMBRD1, FCHO2, COG5, ADAM12, HTRA1, ASPH, PTPN3, CLIP1, APP, L3MBTL2, SLCO2B1, PIP5K1B, GARNL3, PACRG, ANKHD1, GOLM2, PTAR1, CHD7, TEAD1, EGLN1, ST8SIA4, SPTLC2, MRPS31, XPO1, REV1, BRD1, CGNL1, ZNF827, LIMS2, PCMTD1, WDR37, RNF151, PHIP, WAPL, RBKS, INTS4, TTC1, TUBGCP6, CLASP2, KIFAP3, BCKDHB, ST3GAL6, CCDC13, TSPAN9, MIB1, PCNX1, PATL1, STS, TEF, RRAGD, STAU2, MAP2K1, MSL3, MTCL1, OTUD7B, CCDC171, NIN, NAV1, HAGH, MPZL1, SMARCD3, XYLT1, BRAF, KIAA0930, WWP1, HECA, SPICE1, ZNF644, MATN2, NBEA, DCUN1D2, TUB, GOLGB1, MEMO1, ASXL2, SHANK3, R3HDM1, PPP4R1, MICAL3, SELENOS, GOSR1, RALGPS2, MPDZ, C2CD5, NAALAD2, SNX4, DGKB, SYNE2, DERA, FGA, DAPK1, PITPNB, CBX3, FMR1, LAPTM4A, WDR20, DPYD, ANO6, WAC, TRAK1, TASP1, DNAJC7, INPP4B, CAPZB, AQR, FAM53A, PUDP, SLC35B3, ZDHHC13, CERS6, SVEP1, NSUN4, PAN3, NEDD4L, CD2AP, NDUFA9, AMBRA1, RHBDD1, POLD3, PLCB1, UBR3, UGCG, GPATCH2, DCPH1, KANSL1, JAG2, PDE5A, TSPAN14, RNF220, TGFBR2, SERPINH1, RB1, TAF8, NBAS, TGFBRAP1, NIBAN1, DDX10, SLC9A9, ZCCHC8, KCNQ1, CAPG, CCDC77, ITGA1, RPS6KC1, DNAJC1, MYO1D, BACH1, CEMIP2, SMC6, CTIF, VOPP1, GXYLT2, EZH2, KLHL3, HSPA4L, LCMT2, STAG1, TIMM44, ARHGAP18, MTM1, NALCN, KIF1B, RASAL2, RNF217, TMTC3, EXOC2, OSBPL8, ZNF462, GUK1, RAB11A, RYR2, SKP1, KLHL24, PXYLP1, PPM1B, SIGLEC1, YTHDF3, QTMAN, RTN4, BMPER, ARHGEF7, TLL1, SIK2, LRMDA, SWAP70, ERBIN, RALGAPA1, ERCC8, MAPKBP1, SLMAP, CNKSR3, MCTP2, PLEKHA7, UBE2W, WDR48, PAK1IP1, ST6GAL1, DOCK4, ADARB1, KCTD5, EBF3, TRAF3, FCHSD2, RIF1, ADAMTS12, SPIDR, SFMBT2, RIMS1, MAP7D3, USP3, KDSR, CCDC25, RBPMS2, NLN, STX18, ZNF277, PPP2R3A, MTMR10, NPAS3, DIS3L2, MAGI1, AGPS, ABCA1, SCAP, ZNF638, DUSP16, DNM3, RCN1, FGFR2, SPCS2, ARHGAP42, FAM185A, RAD51B, NEO1, GXYLT1, FNDC3A, UBXN2B, TNRC6B, NR2C2, ESR1, ACVR2A, ARL15, SLF1, ZDHHC14, CUL3, MTMR2, ORC5, RAPGEF2, CRACR2B, TBC1D4, LRRFIP1, GIGYF2, NDUFAF6, CUL2, AMOT, CLOCK, P4HA2, NFATC2, FARP1, MRPS5, GALNT17, FOXK2, PREX2, GLI3, MBOAT1, ELF2, PKN2, HIBADH, AP1S2, ARB2A, ZPR1, IREB2, EFCC1, CAB39L, ZFPM2, MORC3, MVB12B, ACSL1, USP25, STX8, ZDHHC3, ACSS2, BANP, KATNA1, AOPEP, AUH, LDB2, DENND2B, B3GLCT, LMCD1, ERO1A, PRIM2, CDC5L, OGT, PTPN12, EML4, MCM3AP, HECTD1, ARID2, VPS13B, HPCAL1, ZC3HAV1, FAM171A1, MAN1A1, TMEM209, FER, PCNT, LYN, IFNAR1, RAPH1, GPN1, CTNNA1, PDE10A, CPED1, NUMB, PHF14, PTBP2, MLLT3, FBN1, EXD3, LRP12, SMG6, ERGIC2, DIS3, RSBN1, PPP3CA, DOCK9, ATF7IP, CACNB4, ATRNL1, SLC9A7, RAB28, RSRC1, TMEM135, NOP14, UBE2K, EFR3A, TAPT1, INTS8, STRN, LZTFL1, CARHSP1, PDGFC, PCMT1, INVS, NOL8, EEFSEC, EYA2, FAM133B, SYN2, MSH4, SNX10, FMN2, EPAS1, MICAL2, FBXW11, AASS, TCIRG1, RAD23B, HEATR5A, LMBR1, KLHL29, RAB2A, MYO1E, DCBLD2, MAPK1, NTRK2, EXOC5, LCOR, CDC42BPA, DENND1A, SPOPL, CLCN3, ZNF276, LAMP1, HABP4, SMOC2, PPP1R13B, LPP, PRRG1, PLCD3, DOCK1, BBS9, CDKL2, RIMKLB, VMP1, GCH1, CDK19, PDS5B, TNFRSF21, SLC25A13, AGAP3, MKLN1, PPFIBP1, TNS3, ZNHIT6, SDHA, SH3RF1, UGP2, C2CD3, EXOC6B, TAB2, VWA8, GUCY1A2, PKDCC, USB1, COG3, DENND1B, ST6GALNAC5, PLXNA2, NAA35, CREBBP, FAM76B, LRP2BP, UVRAG, HDAC2, SHANK2, NFIB, REPS1, TXNDC11, LAMA3, EPHB6, QTGAL, SLC2A13, ARFGEF1, CREB5, GMDS, ITPR1, RCL1, MYH9, FDFT1, UBE2Q2, TYK2, NECTIN3, AFDN, OSBPL10, DOC2B, CERK, KIF13B, RIPK2, TMPO, YPEL1, VCL, ATF2, SNX13, CARMIL1, CCNT2, BRF1, RABGEF1, ABI2, RAPGEF1, MYO7A, OPHN1, EPC2, LCLAT1, IQCK, CDC42, MAPK9, GNPAT, GALNT10, MARK3, PHLDB2, TULP4, LDLRAD3, CNOT1, MBTPS1, RSPO3, KMT2E, SRGAP3, FAM135A, HBS1L, EPHA5, ILDR2, SPRED1, EPB41, EIF2B3, RARS2, HK2, PLXNC1, DNAAF9, TMCO6, RAPGEF5, MTR, COMMD6, JAK2, MAN1A2, CCSER1, MARK1, CTDP1, SGK3, GALNT18, FBXL17, NCOA2, SH3KBP1, FAM3C, SYNJ2BP, DGAT2, NFKB1, INTS6, HNRNPLL, CEP85L, ADGRA1, VWF, RGL1, ADAM9, MANEA, SASH1, CYRIB, SOS1, RNF13, PNISR, FNBP1, MYCBP2, AKIRIN2, DEPTOR, KIF16B, MTIF2, PCGF5, LAMA2, PLEKHA5, MICU2, PFKFB4, PKNOX1, BABAM2, STIM2, RASSF8, ITPR2, MYO1B, PRSS12, PARD3, PIK3CG, SPTBN1, DCLRE1C, NFATC3, NEMF, RALBP1, PIEZO1, SLCO3A1
